Gene lists read by software from the paper's tables and supplementary files (Rummagene). Names were converted to human gene symbols, whatever the organism studied; row order is not kept.

Genes (5): ATP6V1E2, ATP6V1H, ATP6V1C2, ATP6V1G2, ATP6V1D
Column: v1.xml-Table_1-V1_Components

Paper: PMC5957294
